Paper: PMC9814280
Gene lists read by software from the paper's tables and supplementary files (Rummagene). Names were converted to human gene symbols, whatever the organism studied; row order is not kept.

Column: mmc4.xlsx-annotation-Gene_Symbol
Caption: Table S3
Genes (735): CTSB, GPLD1, PLD4, DSP, CFHR4, GOLIM4, MAN1A1, SERPINA5, HTRA1, HPD, SPARCL1, ASGR2, KDM2A, PDGFRB, SAA1, IGF2, SERPINE1, FCGBP, PSMB1, PF4V1, FLT4, THBS4, DAP, F7, PEBP1, SERPINA11, RAB1A, CFHR5, LYPD3, C8A, CFB, CES1, FGA, CFHR1, EIF4G3, ANGPTL3, KRT5, IGFBP6, CDH1, SUCLA2, LBP, MMP9, IDH3B, ERAP1, IGFBP1, MMRN2, SDF4, APOD, MAPK1, UBA52, PSAP, PRTN3, GNB4, PSMB10, SMC1B, ATP6V1B2, RAC2, BRDT, CALML5, PRAP1, C6, PYGB, PZP, CPQ, CCDC171, IGFBP3, ENO3, SELL, PTPRJ, SBSN, NPC2, RELN, ADAMTSL2, LUM, APOA4, A2M, PGLYRP2, LCAT, PSMB9, NRP1, DSC3, ICAM2, AZU1, ACTG2, BLVRB, CD14, SERPINF1, PON3, DBH, FGL1, SFTPA1, PRDX2, TREML1, KPRP, TIE1, CD36, RNASE2, TTR, C1RL, PEBP4, GP1BA, ALDH1A1, CRHBP, C3, GRN, THY1, PSMA2, H2AC20, SERPINE2, C8G, IL1RAP, HSP90B1, LALBA, FTL, BCOR, ENO1, CD5L, HRNR, FZD8, FAM174A, C9, APOM, FLG, ITIH2, COL6A3, PSMA8, LPA, C5, KRT10, AMBP, ADAMDEC1, F10, VASN, GPT, CHIT1, ALAD, AZGP1, VCAN, COLEC11, MAT2A, IDH1, APOC2, KRT6B, RPS23, HLF, COL1A2, DEFB1, SHROOM3, CBLN4, ITIH4, SLC4A1, C1S, ATRN, HSP90AA1, UMOD, HSPA5, HSPB1, DSG2, CFHR2, CFHR3, CD93, PTPRG, MYH8, SSC5D, CORO1A, MEGF8, MRC1, LAMB2, CUTA, SRGN, PSMB5, F5, LTF, C1QC, FGL2, NID1, XPNPEP3, PF4, C4BPA, PSMA4, PTPRS, ANTXR2, ORM1, LGALS3, ADH4, PRKCSH, HABP2, RNASE4, TUBB1, APOC1, CWF19L1, LILRA2, ADARB1, ECM1, LPL, CD58, CILP2, TBX10, GSTO1, ACY1, ITGA1, CFD, RECK, CRP, SOD1, STOML3, CRKL, NEK9, APOA5, DCXR, NCAM2, LEAP2, FGFR4, LOC102724971, SERPINF2, PSMA1, LCP1, MMRN1, SUN3, NPBWR1, LTBP2, GXYLT1, PLA2G7, CLSTN1, SERPINA4, BCHE, HARS1, LAMP2, FUCA2, CST6, TMEM200C, SAA4, PAM, S100A8, KRT1, TPM4, PTGDS, TGFBI, LAMB1, APOA1, CALR, APOH, OIT3, PIK3IP1, ATP2A2, SPON1, FAM194C, PLTP, ACADM, PRR4, GGH, SDC4, LCN1, RANBP1, PI16, LMAN2, IHH, CASP14, SH3BGRL3, CLEC3B, PEPD, P4HB, CTSS, PTPRM, ICAM3, MET, FSTL1, NAGLU, FCGR3A, APOA2, ST3GAL6, DPEP2, HSPA2, DSC1, PSMB4, CTSG, FCN3, KRT81, GSN, FGFR1, ERP44, ENDOD1, PVR, VTN, CLIC1, GCG, LRP1, NEXN, CTBS, GPX3, ACTBL2, ARMH4, BPGM, TFRC, CEACAM1, ANG, FBLN2, KRT80, ITGA2B, ACO1, KLKB1, PSMA5, MDH2, ARF3, IGFBP4, PSMB8, LCN2, CCN2, PHOX2B, F11, SCGB1A1, OGDHL, GOT1, DNAH5, STAB1, IGFBP5, HBG1, CTSZ, KLK1, TF, PTPRF, FAH, CALD1, AOC3, ATP5F1A, COL6A1, CHI3L1, ANXA1, KRT14, PLXNB2, BMP1, CD34, NCAM1, KRT17, ALDOA, PLXDC2, OLFM2, NCAN, PODXL, TTN, DPP4, PEAR1, EEF1A2, IGFBP7, SERPINA7, BLTP2, CYP4B1, KIT, IL18BP, SPP1, AGT, MRC2, LYZ, CD55, GLA, TNC, BST1, PDLIM1, TLN1, C1QA, LTBP1, ANPEP, F13B, STC2, CLEC11A, F8, CRISP3, FBN1, ASL, PGK2, CD109, GSR, CFP, AGA, ITGB1, OGN, CETP, MYH9, PIP4K2A, GANAB, CBLN1, ATP5F1B, CD44, APOF, TGM4, CDH13, LASP1, QSOX2, HYAL1, C7, ITGB3, NTRK3, CD248, LSR, MFAP4, BLMH, EGFR, PTPRB, MSN, PRNP, FAM20C, BOC, B2M, FUCA1, FGG, NUCB1, CORO1C, MGAT1, OAF, CDHR5, LYVE1, NEGR1, LDHB, APP, ETFA, THBS1, VASP, CRELD1, PROS1, SERPIND1, HBB, FETUB, TMSB4X, ACTB, XPNPEP2, ITLN1, IL1R2, LGALS3BP, NOMO2, PRKACA, CP, HPR, IL6ST, C2, APLP2, QPCT, L1CAM, HLA-A, ANTXR1, CFL1, H2BC18, CBLL2, FGFBP2, MEGF10, ICAM1, CHL1, SELP, F9, IL13RA1, CTSD, CST3, VCAM1, ENTPD5, SNCA, KNG1, ST6GAL1, CTSA, MGAT5, CRTAC1, INPP5D, HYOU1, HSPG2, CHAD, PKM, ENPP2, NEO1, MBL2, ASPN, MAN2A1, MMP2, H6PD, SERPINA1, PSMA6, DKK3, CAT, CFH, SLC38A10, TKT, EFEMP1, SPARC, NOTCH3, ALDOB, SIRPB1, TGFB1, APOL1, PHB2, ARG1, ELANE, PRSS1, COL3A1, CPB2, PDIA4, F12, HLA-B, GSS, GPC1, KRT16, C1QTNF3, HRG, TXNDC5, APOE, KRT74, TPM3, MCAM, PDGFA, CMTM1, SNED1, PDIA3, RETN, B3GNT2, PPBP, DCD, CHGA, FAP, MYO5B, ADAMTSL4, KRT2, SFTPB, FCRL5, EXT1, MST1, GM2A, BTD, APOB, RNASE1, CDH6, PSMB6, TSKU, SP140L, CSF1, FBP1, C1orf56, HPSE, PPIB, MPO, TPM1, IGF2R, PCYOX1, SPINK5, SERPINA3, KRT9, CLU, ANGPT1, FGB, FERMT3, MT-CO2, MARCO, HSPA6, SOD3, PON1, RAD23A, GOLM1, SERPINA10, PROCR, PIGR, CNDP1, CTSF, ALB, MEGF9, TAGLN2, MASP2, CCDC148, QSOX1, SNX12, SERPINC1, CACNA2D1, PLG, SELENBP1, SLC25A6, COL1A1, LAMP1, DSC2, LTA4H, ENG, PROC, NDST1, SLPI, LAMA2, MIF, CPN2, CA2, IGFALS, NOTCH2, CSF1R, SAA2, MADCAM1, SERPING1, TIMP1, GAPDH, C8B, MAN2A2, SERPINB1, COMP, KRT78, IGLL1, A1BG, SHH, LAMC1, SPTA1, PM20D1, ACE, RPL4, ACTN1, ADAR, PFN1, LDHA, DMKN, ALCAM, AFM, ORM2, COL18A1, TTLL7, CAMP, VNN1, F2, SLC3A2, MERTK, CR2, PCOLCE, ITGA2, DPT, RPL12, GP6, GDI1, PSMB3, RPS5, HPX, ADIPOQ, ZYX, TIMP2, FCN2, POSTN, C1R, HBD, GNPTG, CREG1, FLNA, ATP5F1C, SPP2, CALU, CPN1, MGP, EXTL2, RPL35, CD99, MSLN, CDH5, APOC3, CNTFR, LRG1, ACO2, SHBG, FCN1, RPL31, CA6, ISLR, SERPINA6, MASP1, GPNMB, GUSB, REG1A, MINPP1, ART3, RBP4, APCS, C1QB, FBLN1, VIM, VWF, PLXND1, DAG1, CD59, OLFM1, S100A4, YWHAE, ZNF608, GP5, TPI1, RAB11A, VCL, LSAMP, PRDX1, S100A12, IGFBP2, C4BPB, CNTN1, PCSK9, HEG1, GKN1, CD81, RARRES2, CHGB, ARHGDIB, TNFRSF10C, INHBC, LILRA3, CCDC88A, FREM3, ENPEP, CILP, PCDH12, CDH2, NRP2, S100A6, COTL1, GAPDHS, NRCAM, CA1, PRG2, ITIH1, CD163, B4GALT5, RTN4RL2, APMAP, COLEC10, PGD, HP, ABI3BP, ADAMTS13, YWHAZ, PSMA3, ALDH18A1, ITIH3, ADAM17, PPIA, MYOC, LGALS1, S100A9, PROZ, FBLN5, CFI, F13A1, FRMPD1, HGFAC, BPIFB1
